Paper: PMC10132974
Source: Rummagene, which extracts columns of genes from supplementary tables. Genes are given as human symbols even where the study used another organism, and not in the table's order.

Column: 43018_2023_525_MOESM3_ESM.xlsx-Fig_5d-RNA-seq
Genes (658): A2M ABHD15 ABI3BP ACE ADA2 ADAM12 ADAM23 ADAM9 ADAMTS1 ADAMTS10 ADAMTS12 ADAMTS13 ADAMTS14 ADAMTS15 ADAMTS19 ADAMTS2 ADAMTS3 ADAMTS4 ADAMTS5 ADAMTS6 ADAMTS7 ADAMTS8 ADAMTS9 ADAMTSL1 ADAMTSL4 ADAMTSL5 ADCK1 ADGRE5 ADGRG1 ADM ADM2 AEBP1 AFP AGER AGGF1 AGRN AGT AIMP1 AKR1B10 ALCAM ALKAL1 AMBP AMH AMN ANG ANGPT1 ANGPTL2 ANGPTL4 ANKDD1A ANOS1 ANXA1 ANXA2 APLN APOE APOL1 APOM APOO APP ARSI ARSJ ARSK ART5 ASGR1 ATRN B2M B3GAT1 BCHE BDNF BGN BLTP2 BMP1 BMP2 BMP4 BMP6 BMPER BTD C14orf93 C15orf61 C16orf89 C17orf67 C18orf54 C1QBP C1QL1 C1QTNF1 C1QTNF12 C1QTNF2 C1QTNF6 C1QTNF7 C1QTNF9B C1RL C1S C1orf54 C1orf56 C22orf15 C2orf69 C4A C5 C6orf120 C7 CA11 CBLN3 CCBE1 CCDC126 CCDC134 CCDC3 CCDC80 CCL2 CCN1 CCN2 CCN3 CCN4 CCN5 CD44 CD55 CDNF CEL CEMIP CES4A CFD CFH CGREF1 CHADL CHI3L1 CHL1 CHRD CHSY1 CILP2 CLCF1 CLEC11A CLEC3B CLU COL10A1 COL11A1 COL11A2 COL12A1 COL14A1 COL15A1 COL16A1 COL18A1 COL1A1 COL1A2 COL21A1 COL24A1 COL27A1 COL3A1 COL4A1 COL4A2 COL4A5 COL4A6 COL5A1 COL5A2 COL5A3 COL6A1 COL6A2 COL6A3 COL7A1 COL8A1 COL8A2 COL9A2 COL9A3 COLEC10 COLEC11 COLQ COPA CPA4 CPAMD8 CPQ CPXM1 CREG1 CRH CRHBP CRISPLD1 CRISPLD2 CRLF1 CRTAP CSF1 CST3 CST6 CTF1 CTHRC1 CTSB CTSD CUTA CXADR CXCL12 CXCL16 CXCL8 CYB5D2 CYTL1 DCN DHRS11 DHRS13 DHRS4L2 DHRSX DIPK2A DKK1 DKK3 DMKN DNASE1 DNASE1L2 DPP4 DPP7 DRAXIN ECM1 ECM2 EDIL3 EDN1 EFEMP1 EFEMP2 EFNA4 EGFL7 EGFL8 EGFLAM EGFR ELN EMC10 EMID1 EMILIN1 EMILIN2 ENDOD1 ENPP1 ENPP2 ENTPD5 ENTPD6 ERAP1 ERAP2 ERBB3 EREG ERFE F10 F12 F3 F7 F8 FAM177A1 FAM180A FAM20C FAM3A FAM3C FAP FAS FBLN1 FBLN2 FBLN5 FBLN7 FBN1 FBN2 FGF1 FGF10 FGF2 FGF5 FGF7 FGF9 FGFBP3 FGFR3 FGL2 FKRP FLT1 FMOD FN1 FNDC1 FRZB FST FSTL1 FSTL3 FUCA2 GAL GAS6 GATD1 GDF1 GDF11 GDF15 GDF5 GDF6 GDNF GFER GFOD1 GFOD2 GHR GLB1L GNRH1 GPI GPX3 GPX7 GREM1 GREM2 GRN GSN HAPLN3 HBEGF HDGF HGF HHIP HHIPL1 HLA-E HMCN1 HMGB1 HMGB2 HMSD HPSE HPX HSD11B1L HSPG2 HTRA1 HTRA3 HYAL1 HYAL3 IDE IFI35 IFNAR2 IFNE IGF1 IGF2 IGFBP2 IGFBP3 IGFBP4 IGFBP5 IGFBP6 IGFBP7 IGIP IL11 IL11RA IL12A IL15 IL15RA IL16 IL17D IL17RA IL18BP IL1R1 IL1RAP IL32 IL4R IL6 IL6R IL6ST IL7 IMPG2 INHA INHBA INHBE ISG15 ISLR ITGBL1 ITIH3 ITIH5 ITM2B IZUMO4 JAM3 KAZALD1 KCP KIAA0319 KISS1 KRT10 LAMA1 LAMA2 LAMA4 LAMA5 LAMB1 LAMB2 LAMB3 LAMC1 LAMC2 LCAT LGALS1 LGALS3 LGALS3BP LGALS9 LIF LIPG LOX LOXL1 LOXL2 LOXL3 LOXL4 LRP8 LRRC17 LTBP1 LTBP2 LTBP3 LTBP4 LUM LUZP2 LY6G5B LY6G5C LY6K LY96 LYPD6 MAMDC2 MAN2B2 MANF MAPT MASP1 MATN2 MATN3 MDK MEGF6 MET METRN METRNL MFAP2 MFAP4 MFGE8 MIF MISO1 MMP1 MMP10 MMP11 MMP16 MMP17 MMP19 MMP2 MMP24 MMP3 MST1 MTCL2 MUC1 MXRA5 MXRA7 MYDGF NAMPT NAXE NBL1 NDP NECTIN1 NENF NGF NHLRC3 NICOL1 NID1 NID2 NMB NMI NOG NPB NPC2 NPTX1 NPW NRCAM NRG1 NRP1 NRP2 NRTN NT5DC3 NTF3 NTN1 NTN3 NTN4 NUCB1 NUCB2 NXPE3 NXPH3 NXPH4 OAF OLFM2 OLFML1 OLFML2A OLFML2B OLFML3 OVCH1 OVGP1 PAM PAMR1 PAPLN PAPPA PAPPA2 PCOLCE PCSK5 PCSK9 PCYOX1L PDCD1LG2 PDGFA PDGFB PDGFC PDGFD PDGFRL PIBF1 PINLYP PKDCC PLA2G12A PLA2G3 PLA2R1 PLAC9 PLAT PLAU PLGLB2 PLOD3 PLTP PODN PODNL1 PON2 POSTN PPIA PPIB PRADC1 PRELP PROS1 PRSS12 PRSS23 PRSS27 PRSS35 PRSS53 PRXL2A PSG1 PSG5 PSG9 PSPN PTGDS PTHLH PTK7 PTN PTPRS PTX3 PVR PXDN QPCT QSOX1 RAET1G RARRES2 RELN RGMA RNASET2 RNLS RNPEP RSPO2 RSPRY1 S100A13 S100A4 SBSN SCG2 SCG5 SCN1B SCPEP1 SCUBE2 SCUBE3 SDC1 SDC4 SECTM1 SELENOP SEMA3A SEMA3B SEMA3C SEMA3D SEMA3E SEMA3F SERPINB1 SERPINE1 SERPINE2 SERPINF1 SERPING1 SERPINI1 SFRP1 SHBG SLIT2 SLIT3 SMIM20 SMOC1 SMPD1 SMPDL3A SNED1 SOD3 SORL1 SPARC SPATA20 SPESP1 SPINT1 SPOCK1 SPON2 SPP1 SRGN SRPX SRPX2 SSC4D SSC5D ST6GAL1 STC1 STC2 SVBP TAC3 TBL2 TCN2 TECTA TEK TFPI TFPI2 TFRC TG TGFB1 TGFB2 TGFB3 TGFBI TGFBR3 TGM2 THBS1 THBS2 THBS3 THBS4 THEM6 THNSL2 THSD4 THSD7A TIMP1 TIMP2 TIMP3 TIMP4 TMEFF2 TNC TNFAIP6 TNFRSF11B TNFRSF18 TNFRSF1A TNFRSF1B TNFRSF25 TNFSF12 TNFSF13B TNFSF15 TNXB TOR2A TSKU TSLP TUFT1 TULP2 TWSG1 TXNDC16 UCN2 ULBP2 UTS2B VASH1 VASH2 VASN VCAN VEGFA VEGFB VEGFC VGF VSTM2L VSTM4 VTN VWA1 VWA7 VWCE VWF WDR25 WFDC1 WFIKKN1 WFIKKN2 WNT16 WNT2 WNT2B WNT3 WNT5A WNT5B WNT7B WNT9A XYLT1 XYLT2 ZBED3 ZP3

Column: 43018_2023_525_MOESM3_ESM.xlsx-Fig_5d-Unnamed_4
Genes (605): A2M ABHD15 ABI3BP ACE ADA2 ADAM12 ADAM23 ADAM9 ADAMTS1 ADAMTS12 ADAMTS13 ADAMTS14 ADAMTS19 ADAMTS2 ADAMTS3 ADAMTS4 ADAMTS6 ADAMTS7 ADAMTS8 ADAMTS9 ADAMTSL1 ADAMTSL4 ADCK1 ADGRG1 ADM ADM2 AEBP1 AFP AGER AGGF1 AGRN AGT AIMP1 AKR1B10 ALCAM ALKAL1 AMBP AMH AMN ANG ANGPT1 ANKDD1A ANOS1 ANXA1 ANXA2 APLN APOE APOL1 APOM APOO APP ARSI ARSJ ARSK ART5 ASGR1 ATRN B2M B3GAT1 BCHE BGN BLTP2 BMP1 BMP4 BMP6 BMPER BTD C14orf93 C15orf61 C16orf89 C17orf67 C18orf54 C1QBP C1QL1 C1QTNF1 C1QTNF12 C1QTNF2 C1QTNF6 C1QTNF7 C1QTNF9B C1RL C1S C1orf54 C1orf56 C22orf15 C2orf69 C4A C5 C6orf120 CA11 CBLN3 CCBE1 CCDC126 CCDC134 CCDC3 CCL2 CCN4 CCN5 CD44 CD55 CDNF CEL CEMIP CES4A CFD CFH CGREF1 CHADL CHI3L1 CHL1 CHRD CHSY1 CILP2 CLCF1 CLEC11A CLEC3B CLU COL10A1 COL11A1 COL11A2 COL12A1 COL14A1 COL15A1 COL16A1 COL18A1 COL1A1 COL1A2 COL21A1 COL24A1 COL27A1 COL3A1 COL4A1 COL4A2 COL4A5 COL4A6 COL5A1 COL5A2 COL5A3 COL6A1 COL6A2 COL6A3 COL7A1 COL8A1 COL8A2 COL9A2 COL9A3 COLEC10 COLEC11 COLQ COPA CPA4 CPAMD8 CPQ CPXM1 CRH CRHBP CRISPLD1 CRISPLD2 CRLF1 CRTAP CSF1 CST3 CST6 CTF1 CTHRC1 CTSB CTSD CUTA CXADR CXCL12 CXCL16 CXCL8 CYB5D2 DHRS11 DHRS13 DHRS4L2 DHRSX DIPK2A DKK1 DKK3 DMKN DNASE1 DNASE1L2 DPP4 DPP7 DRAXIN ECM1 ECM2 EDIL3 EFEMP1 EFEMP2 EFNA4 EGFL7 EGFL8 EGFLAM EGFR ELN EMC10 EMID1 EMILIN1 EMILIN2 ENDOD1 ENPP1 ENPP2 ENTPD5 ENTPD6 ERAP1 ERAP2 ERBB3 ERFE F10 F12 F3 F7 F8 FAM177A1 FAM180A FAM20C FAM3A FAM3C FAP FAS FBLN1 FBLN2 FBLN5 FBLN7 FBN1 FBN2 FGF1 FGF10 FGF2 FGF5 FGFBP3 FGFR3 FGL2 FKRP FLT1 FMOD FN1 FNDC1 FRZB FST FSTL1 FSTL3 FUCA2 GAS6 GATD1 GDF1 GDF11 GDF15 GDF5 GDNF GFER GFOD1 GFOD2 GHR GLB1L GNRH1 GPI GPX3 GPX7 GRN GSN HAPLN3 HBEGF HDGF HGF HHIP HHIPL1 HLA-E HMCN1 HMGB1 HMGB2 HMSD HPSE HPX HSD11B1L HSPG2 HTRA1 HTRA3 HYAL1 HYAL3 IDE IFI35 IFNAR2 IFNE IGF1 IGF2 IGFBP2 IGFBP3 IGFBP4 IGFBP5 IGFBP6 IGFBP7 IGIP IL11 IL11RA IL12A IL15 IL15RA IL17D IL17RA IL18BP IL1R1 IL1RAP IL32 IL4R IL6 IL6R IL6ST IL7 IMPG2 INHA INHBE ISG15 ISLR ITGBL1 ITIH3 ITM2B IZUMO4 JAM3 KAZALD1 KCP KIAA0319 KISS1 KRT10 LAMA1 LAMA2 LAMA4 LAMA5 LAMB1 LAMB2 LAMB3 LAMC1 LAMC2 LCAT LGALS1 LGALS3 LGALS3BP LGALS9 LIF LOX LOXL1 LOXL2 LOXL3 LOXL4 LRP8 LRRC17 LTBP1 LTBP2 LTBP3 LUZP2 LY6G5B LY6G5C LY6K LY96 LYPD6 MAMDC2 MAN2B2 MANF MAPT MASP1 MATN3 MDK MEGF6 MET METRN METRNL MFAP2 MFGE8 MIF MISO1 MMP1 MMP11 MMP16 MMP17 MMP19 MMP2 MMP24 MMP3 MST1 MTCL2 MUC1 MXRA5 MXRA7 MYDGF NAMPT NAXE NBL1 NDP NECTIN1 NENF NGF NHLRC3 NICOL1 NID1 NID2 NMB NMI NOG NPB NPC2 NPTX1 NPW NRCAM NRG1 NRP2 NRTN NT5DC3 NTN1 NTN3 NUCB1 NUCB2 NXPE3 NXPH3 NXPH4 OAF OLFM2 OLFML1 OLFML2B OLFML3 OVCH1 OVGP1 PAM PAMR1 PAPLN PAPPA PAPPA2 PCOLCE PCSK5 PCSK9 PCYOX1L PDCD1LG2 PDGFA PDGFB PDGFC PDGFRL PIBF1 PINLYP PKDCC PLA2G12A PLA2G3 PLA2R1 PLAC9 PLAT PLGLB2 PLOD3 PLTP PODN PODNL1 PON2 PPIA PPIB PRADC1 PRELP PROS1 PRSS23 PRSS27 PRSS35 PRSS53 PRXL2A PSG1 PSG5 PSG9 PSPN PTHLH PTK7 PTN PTPRS PTX3 PVR PXDN QPCT QSOX1 RAET1G RARRES2 RELN RGMA RNASET2 RNLS RNPEP RSPO2 RSPRY1 S100A13 S100A4 SBSN SCG2 SCG5 SCN1B SCPEP1 SCUBE2 SCUBE3 SDC1 SDC4 SECTM1 SEMA3C SEMA3D SEMA3E SEMA3F SERPINB1 SERPINE1 SERPINE2 SERPINF1 SERPINI1 SFRP1 SHBG SLIT2 SLIT3 SMIM20 SMOC1 SMPD1 SMPDL3A SNED1 SOD3 SORL1 SPARC SPATA20 SPESP1 SPINT1 SPOCK1 SPON2 SPP1 SRGN SRPX SRPX2 SSC4D SSC5D ST6GAL1 STC1 STC2 SVBP TAC3 TBL2 TCN2 TECTA TEK TFPI TFPI2 TFRC TG TGFB1 TGFB3 TGFBI TGFBR3 TGM2 THBS1 THBS2 THBS3 THBS4 THEM6 THNSL2 THSD4 THSD7A TIMP1 TIMP2 TIMP3 TIMP4 TMEFF2 TNC TNFAIP6 TNFRSF11B TNFRSF18 TNFRSF1A TNFRSF1B TNFRSF25 TNFSF12 TNFSF13B TNFSF15 TNXB TOR2A TSKU TSLP TULP2 TWSG1 TXNDC16 UCN2 ULBP2 UTS2B VASH1 VASH2 VASN VCAN VEGFA VEGFB VSTM2L VSTM4 VTN VWA1 VWA7 VWCE VWF WDR25 WFDC1 WFIKKN1 WFIKKN2 WNT2 WNT2B WNT3 WNT5A WNT5B WNT9A XYLT1 XYLT2 ZBED3 ZP3
